Paper: PMC7769652
Gene lists read by software from the paper's tables and supplementary files (Rummagene). Names were converted to human gene symbols, whatever the organism studied; row order is not kept.

Column: BMRI2020-3502518.nxml--lncRNA_seqname
Caption: roles in the CNC. Further details about the lncRNA-mRNA network analysis are shown in **Table 7**  lncRNA-mRNA coexpression network analysis between the confirmed lncRNAs and mRNAsENST00000566954GP6POLRMTLRRN4CLPLA2G2FRBM10C11orf16ENST00000580897SDHAF3NT5C1ADGCR14F12SH2B1PGA5GJB4DNAH1MAP3K10HAUS7TSPAN32SOCS3ESAMSTK11IPDLEU7C17orf89NPIPA8TAOK2AC079210.1NEUROG1AQP12AFJX1T181556
Genes (27): AQP12A, C11orf16, DLEU7, DNAH1, ESAM, ESS2, F12, FJX1, GJB4, GP6, HAUS7, LRRN4CL, MAP3K10, NDUFAF8, NEUROG1, NPIPA8, NT5C1A, PGA5, PLA2G2F, POLRMT, RBM10, SDHAF3, SH2B1, SOCS3, STK11IP, TAOK2, TSPAN32
